Paper: PMC11236303
Gene lists read by software from the paper's tables and supplementary files (Rummagene). Names were converted to human gene symbols, whatever the organism studied; row order is not kept.

Column: aging-16-205945-s002.pdf-0-Genes
Genes (10): DLAT, WNT2B, WNT4, WNT9B, CDKN2A, WNT5B, LIAS, SLC31A1, SLC31A2, WNT3
